Gene lists read by software from the paper's tables and supplementary files (Rummagene). Names were converted to human gene symbols, whatever the organism studied; row order is not kept.

Genes (10): AKT1, CREBBP, FGFR1, MAP2K1, PIK3CA, PTEN, RB1, RICTOR, TP53, TP73
Column: 12885_2025_Article_14445.nxml-Table_5-Gene

Paper: PMC12281687
